Paper: PMC7303009
Gene lists read by software from the paper's tables and supplementary files (Rummagene). Names were converted to human gene symbols, whatever the organism studied; row order is not kept.

Column: 41380_2019_395_MOESM1_ESM.docx-6-Biomarker; 41380_2019_395_MOESM1_ESM.docx-9-Biomarker; 41380_2019_395_MOESM1_ESM.docx-10-Biomarker; 41380_2019_Article_395.nxml--Biomarker
Caption: level of significance in a large meta-analysis of the CARDIoGRAMplusC4D consortium [23] (Supplementary Table **1**)  Supplementary Material
Genes (6): CRP ICAM1 IL1B IL6 SELP TNF
